Paper: PMC6085828
Gene lists read by software from the paper's tables and supplementary files (Rummagene). Names were converted to human gene symbols, whatever the organism studied; row order is not kept.

Column: mbc-29-1878-s002.xlsx-Pep_Count_Rank-Unnamed_0; mbc-29-1878-s002.xlsx-Ranked_by_Change-Unnamed_0
Caption: Click here for additional data file
Genes (185): LPGAT1, NDUFA12, UBN2, TMEM165, SUN2, ATAD3B, EMC1, NUP50, UBE3C, EMC2, LMNB2, FAF2, EYA4, LBR, TNPO3, SENP2, APOBEC3C, YKT6, SPOP, STX5, BEND3, STIM2, USP28, MT-ND1, SLC30A6, DHCR7, TBL2, ZNF318, ZNF451, VMA21, SUN1, SRPRA, LMAN1, NUP155, SMAD3, VRK2, NUP133, FOXK1, KPNA4, REEP4, NUS1, CAMLG, AHCTF1, POM121C, DGKE, MAD2L2, TMEM201, GTF3C2, RRP1, PKMYT1, ARID1B, EMC3, EMC9, ITGB1, SPCS2, MBOAT2, ATP6AP1, STING1, TMX3, EMC8, NUP210, AAAS, KPNA1, ZDHHC17, ERGIC2, SRRM2, NUP42, VMA12, MOSPD2, NUP153, SLC27A4, YEATS2, UMPS, NUP35, CYP51A1, LMNA, YIF1B, LRRC41, SRPRB, ACOT8, CCDC47, ZMYM2, NUP98, EMC4, TMEM214, KPNA3, SLC25A17, ATP6V1F, FDFT1, SGPL1, CLPTM1L, VMA22, CISD2, TCF7L2, PIGT, AUP1, CERS4, PELP1, GPHRA, ZZZ3, HEATR3, TPR, CCAR2, JPH1, MCM3AP, SLC25A12, DYNLRB1, FAR1, VANGL1, ZNF281, SIRT1, TRA2A, NDUFS8, SAR1B, TMEM263, WRN, UBXN4, KDELR2, RAVER1, RALY, PRKCD, TOR1AIP1, DHX40, LEMD3, ERH, MCU, POLRMT, EI24, DROSHA, TMEM209, HMOX2, CHD8, KPNA2, VKORC1L1, TEX264, EMD, ZNF644, MMGT1, TBPL1, LCLAT1, TOPORS, MBOAT7, LPCAT1, DOLK, DHRS13, YIF1A, SLC37A4, DNAJC1, POM121, TMPO, SOAT1, SMPD4, PEX3, THRAP3, LSM6, NDC1, UBAC2, SENP1, ST7, SLC33A1, UBR5, TRIM13, NUP37, USP33, KPNB1, SSR1, PREB, MGA, POR, ACBD3, NUP107, ATP6AP2, PYCR3, NXT1, EMC7, SLC25A10, TMEM87A, RAB7A, RBM20, DHRS7, SLC35E1, GPX4, GGCX, SLC30A9, NUP160

Column: mbc-29-1878-s003.xlsx-Volcano_Plot_Raw_data-Unnamed_0
Caption: Click here for additional data file
Genes (184): SRPRA, FAR1, NXT1, YIF1B, DGKE, AAAS, NDC1, FAF2, ATP6AP2, WRN, LBR, EMC4, DHRS13, LCLAT1, NUP133, KDELR2, AHCTF1, TBPL1, TMEM263, TMEM165, NDUFS8, DOLK, EMC8, REEP4, DHCR7, SENP1, DHRS7, RRP1, DNAJC1, MMGT1, ACBD3, TEX264, PELP1, KPNA3, UBE3C, LRRC41, SLC35E1, GPX4, KPNA2, LMAN1, CCDC47, KPNA4, DYNLRB1, SLC30A9, NUP98, NUP153, APOBEC3C, PKMYT1, UBR5, MCM3AP, TRA2A, SPCS2, ZMYM2, STX5, CERS4, FOXK1, AUP1, RALY, TMX3, MBOAT2, POM121C, LPCAT1, STIM2, EMC7, TCF7L2, NUP35, ERGIC2, RAVER1, SMPD4, ATP6V1F, POLRMT, YIF1A, PREB, VMA22, SLC30A6, HEATR3, VANGL1, POR, ZNF281, SPOP, TPR, NUP155, STING1, SAR1B, TMEM87A, TBL2, NUP50, CYP51A1, PYCR3, CLPTM1L, SLC27A4, POM121, UMPS, PEX3, CCAR2, SRRM2, ZDHHC17, TOPORS, TMEM209, VMA12, LPGAT1, SLC25A17, EI24, JPH1, SGPL1, EMC1, THRAP3, NUP37, EYA4, EMC9, NUS1, ARID1B, TMEM201, SIRT1, SMAD3, MT-ND1, SSR1, MOSPD2, PIGT, LEMD3, USP33, KPNB1, TRIM13, TOR1AIP1, MGA, VKORC1L1, SUN1, HMOX2, ATP6AP1, SLC25A12, FDFT1, LSM6, VMA21, MAD2L2, SOAT1, DROSHA, CHD8, NUP160, LMNB2, UBN2, UBXN4, SLC33A1, MCU, UBAC2, LMNA, TMEM214, ZNF451, SLC25A10, YKT6, ACOT8, RAB7A, USP28, ZZZ3, ATAD3B, NUP210, KPNA1, DHX40, SUN2, EMC2, NUP42, TMPO, ERH, GGCX, BEND3, GTF3C2, ST7, GPHRA, CISD2, CAMLG, EMD, VRK2, ZNF644, MBOAT7, ITGB1, SRPRB, RBM20, PRKCD, TNPO3, ZNF318, SLC37A4, NDUFA12, NUP107, EMC3, YEATS2

Column: mbc-29-1878-s004.xlsx-Raw_Data-Unnamed_0
Caption: Click here for additional data file
Genes (2273): HAUS6, HNRNPR, UBAP2L, TLCD2, SENP2, GCLM, WAPL, MAGEC3, NPLOC4, ASF1B, SEPTIN9, CORO1C, FLNA, SRSF6, LIG3, TSNARE1, XRCC5, RPS10-NUDT3, CACYBP, TLN1, ATL2, TOX4, HDAC5, TK1, RAN, NOP14, DNM2, HACL2, RPL4, AP1M1, NAP1L4, BANF1, NCOR1, AFF4, EXOSC7, DNAJC16, YY1, VPS26A, HMOX2, TARBP1, ATP5MK, NCAPG, XRN2, RPS8, MRPS27, CDCA2, RPN1, WDR36, NUP88, RUVBL1, MRPS21, FBXO22, RNH1, SON, DSP, TSLIG3A, DDX19A, RPLP1, IPO4, SCYL2, YARS1, CELF2, SEC24C, ZNF281, ATP5MG, CERS4, PPA1, MATR3, MCM7, BTN3A1, RPS19BP1, KRT19, SAE1, SNW1, ATP6AP2, H2AZ1, RPAP3, RFC3, LUC7L3, SCAF4, ESF1, MYO1C, LSM14A, PRKAG1, DNAJC14, SEC61B, CFAP46, IGF2BP1, SYT11, SRP9, FBL, NCBP2, LRRC47, RPS4X, FUBP3, RPL23A, RANBP2, TXNDC5, NXF1, PIGT, MRPL18, PARK7, NGDN, MRPL19, HSD17B12, MRPL23, PSMD4, LRBA, NFATC2IP, CENPP, MOGS, SRP14, PCNP, TRA2B, ZNF516, PPIL4, AGPAT5, LIN52, DDX39A, PUS1, NOC4L, RBBP6, PPP3CB, CANX, RAB3B, NOL10, CMPK1, TEX264, ACOT1, MYO1B, MAPRE1, RPS14, RBMX, TNPO1, DNAJC7, PPP4R3B, MAP2K2, NDUFS3, YIF1A, BLVRA, PLOD1, RIF1, GNL3, DDB1, TCP1, U2AF1, MCM4, EFHD2, RBM26, NSDHL, EIF2B4, MYH10, UFL1, TRIM25, POLR2B, MRPL12, NUP188, SELENOO, ACACB, KRR1, UBE2N, UBR4, RPA2, KMT2A, NUP210, AGO2, EXOSC8, POLDIP3, TUBB4A, RPL18, YIF1B, SART1, DDX6, RPS19, LPGAT1, LRPPRC, MACROH2A1, PUS7, SF3A2, SPCS3, SET, CSK, WDHD1, HSD17B7, PAPOLG, ERH, SKP1, ASCC3, HDAC2, RIOK2, RPLP0, HNRNPU, PCNA, MORC2, ARRB2, XRN1, KNTC1, CCNL2, EIF4G2, CD2BP2, RCL1, ARAF, CDC45, RAB12, STT3A, RGPD4, TOP3A, YBX1, UTP6, PRPF40A, ATP5PB, LNPEP, STAT3, ARL8A, TRMT10C, MTA1, EIF2S2, CSNK2B, HSPA4, TBPL1, ABCF2, LAS1L, GFPT1, TOP2B, HNRNPUL1, L3MBTL3, USP28, GOLGA5, NMD3, HARS1, MEPCE, QRICH1, RBM3, CAND1, TTC27, GCN1, PIAS2, EMC8, DIMT1, TMEM209, SYMPK, NSF, PRCC, CAD, CIC, CTR9, VAT1, LRWD1, MYO5A, CUX1, EIF2B1, ZCCHC8, EIF2A, RPL7L1, DNM1, PRDX2, GNL3L, FLNB, NUP205, CAPZA2, PYGB, QTRT2, ATP6AP1, HEATR3, PTDSS1, TRIM13, MRPL37, G3BP1, TUBB2B, NDUFA13, SMC3, NPAT, PFDN5, ATP6V0D1, RAF1, NDUFA9, XPO7, PSMD12, NIPBL, IMPA1, ZNF326, ACOT2, BCL2L2-PABPN1, HSP90B1, DEK, UBLCP1, RRP12, SCML2, CYP51A1, PCGF6, TSEN34, RPL35, PRKACB, LSM6, REPS1, FAM169A, EIF2B3, CLPP, OGA, PRPF19, AFG3L2, PRIM2, AFDN, IKBKB, SPOP, ADD1, RPS6KA3, LONP1, NNT, FAM91A1, RPS12, SKIC8, EIF3F, HNRNPL, SCD, ZNF622, NUP93, GPN3, TRMT6, NELFCD, FXR1, PES1, SART3, SRSF9, SLC2A1, VAPA, SLC35E1, ZC3H11A, MORC3, RPL32, SEPTIN7, HSDL2, MTX1, DDX20, GTF3C3, SAR1B, IGHMBP2, CLTC, MAGT1, RPS2, PPIL1, SLC38A2, CRBN, BRMS1L, PDAP1, PGAM5, NUFIP2, HNRNPD, DDX17, ESYT2, FYTTD1, TRA2A, SSRP1, LENG8, ZNF106, DDX31, PSPC1, CKAP2, RPP40, SRSF2, MRPL17, MLF2, MYSM1, RPL8, DNAJA3, KRT1, GK, CTBP2, TUBB4B, UBXN1, GPALPP1, ANKHD1-EIF4EBP3, IQGAP1, ATP5F1B, PUM3, LPCAT2, DGKE, WDR43, NKX2-5, PIGS, BAZ1A, NUP50, RAD18, XPOT, ABCC3, COMMD4, SMN2, IRS4, KIFC1, DDX24, CSTF2T, WDR26, COPE, EIF2S3, PRPSAP1, BACC1, ATAD5, ACTR1A, KIAA2013, ADAR, RPL9, TOMM40, PSMD1, NUDT21, WDR70, WDR6, FLOT1, USP34, TELO2, DOCK11, KRT2, SUGP2, CDKN2AIP, HNRNPUL2, H1-2, RRM1, CLPTM1, PRPF6, FASN, CYB5B, PRAF2, SNRNP70, EIF3M, SOAT1, VMA21, TTK, RALY, WDFY3, DIS3, CDC23, ACOT8, RAB7A, HAT1, PPP1CA, SRSF7, BCKDHB, EIF4G1, FADS2, RBM14, NDUFA10, RCC1, PARP1, CPVL, SNRPD3, WDR75, RPS18, ZC3H14, MRPL28, MAP7D3, RBM20, ZBTB35, TMEM214, ALG5, USP39, SORT1, MT-ND4, AP2B1, LSG1, MRPS17, GTPBP4, GPATCH8, SF3A1, ITPR2, LSM12, VDAC3, RPS9, NCBP3, MLH1, AGK, AP3B1, DHRS13, SFXN2, PARN, CHERP, TUBA1B, ARL6IP6, CD2AP, MTREX, TFCP2, RPL23, IFRD2, EMC1, EIF3L, PDLIM5, ZMPSTE24, IRF2BP2, VIRMA, GADD45GIP1, EEF1A2, PCMT1, LUC7L, EXOSC10, YTHDC2, RAB6A, LRRC49, ZKSCAN4, ACIN1, DNAJC8, CWC15, ATAD3B, NFRKB, ITPA, RBM27, MT-ND1, LIMA1, ASS1, EIF4A3, LMAN1, POLDIP2, ISOC2, C1orf35, PTPN11, CDK5, VCPIP1, NOLC1, SMC4, ATP13A1, NECAP2, YKT6, MRI1, RAC1, BPIFB3, CCT7, KHSRP, CNOT10, CRK, NCOA6, GNL2, RAB34, RPS7, KNL1, UBTF, TMPO, FARP1, ZNF207, LBR, ILF2, PSME3, PKMYT1, TTC4, RFC2, DPM1, SLC25A12, TAGLN2, RFX1, AURKB, EXD2, DLGAP5, DHX9, EXOSC5, MLEC, NAMPT, ACAT1, TASOR2, RPL15, PPAN-P2RY11, CPSF3, MRPL15, EDC4, AP3M1, AIMP2, DNM1L, SLC25A17, DNMT1, SEC23A, EIF5, MRPL1, DDX39B, BAG2, KPNA1, MFAP1, IDI1, MCM2, RPS24, G3BP2, DNAJC11, RPL27, SUN2, TBL2, INTS4, MRPS35, GEMIN5, PEX3, ATP2B1, MAD1L1, TXNDC12, NDC1, CLCN7, CDC37, TRIP13, ECPAS, PRPF3, EIF2S1, GNB1, NOL6, DNAAF5, POLD3, SLC27A2, PGP, ZNHIT6, NASP, C11orf58, KPNB1, PCBP1, HSPD1, CCT8, UBIAD1, NDUFA2, PCCB, KRT8, CTPS1, EIF3G, TRAP1, SLC12A2, POLE, IDH3B, CLN6, SRSF5, POLR3A, PDHB, BRIX1, MT-CO2, DLAT, ARID1B, ATF7IP, ACBD3, SMARCA5, UBE2E2, CYRIB, EIF3A, RHBDD2, DCP1A, ZNG1A, MRPS28, SMARCD2, RPL17, DDX42, CDC5L, RFXANK, DNAJC1, GANAB, CCT3, ERLIN1, CSE1L, GET1, WRNIP1, NDUFV1, CBS, CLINT1, AP1B1, PDCD2L, RADX, MSANTD2, CNN3, PRMT2IP, EIF2AK2, PFDN6, UNG, NEFL, MDN1, RPS28, ILF3, STRAP, SPOPL, GNPAT, RACK1, ZNF451, PCYT1A, PCBP2, LMF2, MTPAP, EMC2, DHRS7B, TIMM23, WDR18, DDHD1, TRIM33, POLR1C, HSP90AA1, NOSIP, LARP4B, VMA12, UBE2I, CUL4A, PTPN1, AHSA1, RPN2, RO60, U2SURP, OGT, HAX1, RAB5C, MTHFD1, TRIM56, RBM33, NR2C1, DDX10, LSM3, PSMC2, ORC2, MRPS23, MKI67, MACO1, PSIP1, WDR83, URB2, CHD3, CEBPZ, HDGF, CSDE1, SRPK1, PSMC6, BLM, NSFL1C, RPS15A, PELP1, PNN, HNRNPAB, HSPA8, ATP5F1C, ATP5MF-PTCD1, ABCF1, DCTN1, AKT2, YLPM1, ANKRD17, EI24, H2BC3, XPO1, ZZZ3, TM9SF3, ELAVL1, BUB3, DDX18, TCAF1, MYEF2, IPO7, SENP1, IMMT, RPL11, STIP1, GPX4, ZMYM1, ACTR2, VAPB, SNRPC, ERAL1, EXOSC4, RAB11B, EPB41L3, RRP1, RPL31, VCP, SKIC2, KPNA6, HTATSF1, YWHAQ, HMGB2, VPS35, MRPL16, DHCR7, PELO, CTBP1, DNAJC17, HINT1, KRT10, AP2M1, SCRIB, FIRRM, PPP2R1A, KDM3A, HNRNPLL, SPAG9, TUBG1, HSPA1L, MRPL41, PHB1, CMTR1, EXOSC6, FKBP8, RPL24, DDX47, NDUFS1, SAMHD1, LPCAT1, RPL36, SNRNP40, LEMD3, NONO, KDM2B, NCAPD2, FASTKD4, DNAJB1, THOC2, DAD1, MRE11, SYNCRIP, ADGRF1, SNX1, CRKL, HP1BP3, EDF1, SYCP2, PSMB2, UBA1, ATRX, SEC11A, WDR11, GTF2F1, FLAD1, INTS3, RTF1, RAB18, ALDH1B1, PRMT1, NDRG3, MAT2A, POP1, DDX55, LMNB2, CLNS1A, RGPD3, SLC1A5, ASH2L, JPH1, SENP3, TIMM13, TDP1, ORC4, ZMYM4, PLK1, YWHAZ, MBD3, CBX3, NPEPPS, MRPL22, EBNA1BP2, DOCK9, NUP43, XAB2, XRCC4, PKP2, VMP1, WASHC5, LUC7L2, RPL34, SQSTM1, ZW10, CACTIN, RBM17, DYNLRB1, ATP8B3, GPAT4, EIF3D, UBE2G2, PM20D2, CHMP4B, TCF3, ABCE1, CORO7-PAM16, WARS1, NOL11, POLRMT, SLC41A3, SUPT6H, SRRM1, DHX15, DHRS7, TCERG1, NPM3, CISD2, DOLK, ZSCAN21, SARS2, HNRNPH2, RPS21, TTN, BRIP1, RAVER1, ERGIC2, HSPA1B, DERL1, NAE1, VEZT, ZFR, RHOT2, IARS2, MPC2, PAF1, RAB8A, TOX3, MED1, MRPL39, PRKAR2B, CUL4B, METTL3, CLK3, EIF3B, NAP1L1, ABHD12, ZNF536, AARS1, GSPT1, PI4KA, NBN, H3C7, GIGYF2, MYL12B, ACADSB, RGPD6, INTS9, ZNF212, VANGL1, TXLNG, IGF2BP3, KTI12, RBM12, CDC16, CPSF6, YEATS2, STT3B, COPG1, SYAP1, GTPBP1, WDR5, RTCB, RPS10, PFKL, EHD4, YTHDF1, PKM, RPL14, DDX27, NDRG1, FBXO38, EFTUD2, YTHDF2, RHEB, NUCLEOLIN, RPL18A, RBBP4, TMX2, CNN2, STOML2, MRPL58, PRKAA1, DIDO1, STING1, EMC9, RAPGEF6, CXADR, NCBP1, C11orf24, VDAC2, API5, CYB5R3, DPCD, DLD, PSMD13, SEC63, ISYNA1, CAPRIN1, EIF4G3, PAXBP1, NUBP2, SNRPA1, SMC6, MRPS25, PRPF4, AP3M2, CIZ1, POLH, CBR1, TIMM50, ACOT7, UBXN7, MAP2K1, AP2A2, ANAPC1, MCCC2, DHX29, ZRANB2, PAPOLA, POLR2E, DDRGK1, CPNE1, ANAPC4, MRPS34, STOM, DDX1, OPA1, BCCIP, RPS11, VBP1, DDX56, UTP18, PAICS, FAF2, SEH1L, PPP1CC, TPD52L2, POM121, H2BC5, HNRNPH1, MCM10, TAF4, TMCO1, MCM5, CHD5, USP9X, OTULINL, PDLIM3, RPA3, BPTF, TMEM263, MTHFD1L, MSH6, TIMM23B, MAPRE2, GGCX, AASS, IGF2BP2, KLC1, RPL5, CS, TPR, OIP5, SRSF1, SNRPB2, SEC22B, ARF6, PPP4C, VPS50, SDAD1, ANKLE2, OCIAD1, ZNF512B, EMC3, ANP32E, FNDC3A, ZBTB33, DARS1, RPA1, JUN, CDK11B, STX5, COPS7A, AHCY, CCDC47, RNF40, ADGRV1, U2AF2, GNAI2, SF3B3, LDHB, TOP1, SMARCA1, BCLAF1, PSMD11, KDELR2, ZNF318, PRPF31, TAF9, RAB5B, DDX19B, BMS1, SLC30A6, PRPS2, SUMO1, NOL9, WRN, FANCD2, DDOST, SRM, STK38, PHF3, STK39, NAT14, STIM1, TMX1, RAB29, RBM6, RPS5, MYBL2, NIP7, PSME2, ANAPC5, CDK11A, WDTC1, RER1, LDHA, ZNF638, TRUB1, PABPC1, EIF3K, POLD1, PCM1, NOL8, SLC25A13, FMR1, SLC30A9, HMGXB4, RBM5, RPS23, MICAL3, DROSHA, TNPO2, SRFBP1, ZNF687, TTF2, SNRNP200, ACLY, NACA, HSPH1, CSNK2A1, PGRMC1, EXOSC2, HNRNPA3, LIN54, BAP1, CDK1, SLC25A15, NCAPH, VAMP3, PTBP1, TMEM87A, NUP155, CCNT1, UPF1, MRPS18A, HNRNPH3, CSNK1A1, ARL8B, TUFM, WAC, EDC3, CDC27, GTF3C5, DHX38, ORC5, CPD, SHMT2, SLX9, ARFRP1, ZMYM2, RNF113A, TMTC3, ZEB2, SMARCC2, PCID2, ABCB10, LSM2, PPIH, SALL2, MORF4L2, MPDU1, MAP1B, FKBP4, ENTR1, RPL10A, AKAP8, RPL21, SRP68, RSL1D1, ESS2, MGA, ZNF148, SMARCC1, MRPL50, TFIP11, DNAJA1, ORC3, MTCH2, NME1, POLR2A, PPM1F, TJP1, TRIM28, CDK5RAP3, NEB, PYCR3, MRTO4, RAB27B, TNPO3, BAZ1B, APBB1, TOE1, ISY1, MYBBP1A, EMSY, CHTOP, TBPL2, NUP107, STRIP1, RPL13A, ELF2, ARID1A, GPS1, BTN3A3, SEC13, FOXK1, SNRPN, FARSA, UBAC2, SMARCA4, LCP1, RCOR1, SPCS2, VPS35L, ACTG1, TAF1, AKAP1, WDR12, TCF20, SUB1, MAGED2, CDK12, SLC25A21, CHD8, CDKAL1, ITPR3, PMS1, SNU13, SMCHD1, NSD1, RAB1A, GTF2H4, COIL, RAP2C, CKAP5, ANXA2, CUX2, RTRAF, RTCA, VPS4B, TSFM, USP10, PFKM, PSMD7, SKP2, ARCN1, AP3D1, CBX1, HMGCS1, FEN1, DHX40, CCAR2, ESYT1, BCAS2, MSH3, AKAP8L, TARDBP, PPP2CA, NFIA, ZC3H4, PIAS1, DDX41, WIPI2, TARS1, TECR, RPL19, CPSF1, ALG6, HEXIM1, YEATS4, GSE1, NIPSNAP2, PIAS4, SUDS3, NCLN, SLC25A3, ARID3B, PDHA1, PPIL3, PKN2, MCCC1, RGPD8, PPP4R2, SIN3B, RPSA, PFN1, MLLT11, CFAP20, WIZ, TOPORS, MSH2, UBE3C, MTFP1, RFX5, CDK13, PICALM, POLR2C, ECHDC1, RAB27A, LRRC40, AGPAT1, UFD1, STEEP1, PPP1R10, VMA22, EIF4E2, RPS27, PRRC2A, GLUD1, ACACA, HNRNPA1, ACTBL2, PSMC4, RPL13, TUBB2A, PHF2, GPHRA, PABPC4, FDXR, WDR3, HK1, SLC35B2, PLIN3, IQGAP2, RPL7, NDUFS7, RBM15, AAAS, ARF5, EEF1G, PREB, RAD51, STX8, LMNA, LARS1, SMU1, OSGEP, E2F3, DDX23, C19orf47, BRD4, VRK1, MRPL49, PSMC5, EYA4, INF2, MBNL1, GTF3C2, PDCD11, HSDL1, VKORC1L1, UBAP2, CHORDC1, GRAMD1A, PPHLN1, CAMK2D, PSMC1, LSM4, BCOR, CABLES1, CFDP1, PHKA1, SF3B2, MRPL44, GMEB1, SETX, GMPS, UBN2, RPS26, COASY, TRIP12, FLII, NUMA1, RPS20, MCMBP, RCC2, SEC61A2, IPO8, SLC25A4, ZDBF2, PNISR, SSR1, PIGU, ALG9, PPIA, HSD17B10, RAB1B, AK6, COPS4, RANBP1, ABCB7, IMPDH2, NUDT16L1, UTP3, KPNA4, BRD2, KDELR1, PDK1, SULT1A1, ALYREF, ETF1, MEN1, KHDRBS1, EIF3CL, UNC45A, HNRNPF, DNTTIP2, SNX2, PAXIP1, HNRNPA0, PPP2R5D, NOC2L, RPLP2, SERPINH1, PALD1, DUT, RFC5, GABPA, GNAS, PPME1, DNAJA2, MTA2, NCAPG2, OSBPL8, NOP58, MRPL13, RBBP7, ELOVL1, FLOT2, DDX54, NIPSNAP1, MTOR, MASTL, DARS2, ECI2, NTPCR, ZNF468, CSNK1D, IPO5, DHX37, SFPQ, RAD54L2, HLCS, SMNDC1, TEX10, TAF15, NOC3L, EIF2B5, GLYR1, NUP98, RPS3A, CDK9, TMEM165, ZNF512, EIF5A, TOMM22, ILKAP, RABL6, CNOT1, ST13, NMT1, CWC27, ATL1, NCKAP1, TPGS1, UBE2M, BSG, COPS3, ADNP, MRGBP, SNRPG, ATP6V1A, DAZAP1, USP5, DDX5, CDC123, ZC3HC1, MTX2, DNAJB6, ZC3H6, CWF19L1, BAG5, PHF8, DHX36, NOP2, HSPA9, MAPK9, MCM6, YARS2, KRT9, TIPRL, GET4, RBM11, MTHFD2, EEF1B2, EP400, SF1, CAPZA1, CIRBP, SSR4, RPL30, DOP1B, PRPF38B, UMPS, CCAR1, URB1, AP3S1, WDR33, THEM6, TCF7L2, DRG1, MTDH, STAU1, SNRPD2, COPB1, TMX3, DAP3, RPL10, MYL6, SEC24B, RABL3, SMC1A, VDAC1, MBD2, RPS6, ACOT9, MYO6, SRRT, BRAT1, PSMC3, CCDC97, SAP130, SLC27A4, HLA-C, DPY30, PLPBP, PDCD6IP, NUDC, ZRANB3, CSTF3, FASTKD5, EEF1E1, SLK, DPYSL5, KIF14, SMARCAD1, PPP1CB, SRP72, SEC23B, VIM, SLC30A7, DSTN, FANCI, C17orf75, TOR1AIP1, EXOSC9, PDK3, PDCD4, EIF3E, EYA3, HIRA, ST7, DRG2, PYCR2, PAK3, NUS1, CTSB, VPS13C, CPSF2, VPS52, GLRX3, GART, PARD3, ZNF598, PRKACA, SNAP29, DDX3X, RAB5A, RTN4IP1, SIRT1, CPSF4, TAF6, RPP38, DHX16, KIF2A, MAP4, TRNT1, SLC16A1, MRPS9, GAK, WDR41, SUGT1, NAT10, MBIP, MRPL4, ATXN2L, HACD3, MRPS22, TFB1M, MAD2L1, PLRG1, NHLRC2, QKI, ETFA, PPP2R2A, SLC30A5, SIX4, PPP6R3, FAM120A, BTF3, CUL1, SLC25A19, CCT6A, ATP5PD, LYAR, GPKOW, PRDX6, SLC33A1, LIN9, MDC1, TP53BP1, DCAKD, SLC25A10, RPS17, SNRPD1, PRPS1, SMPD4, EIF4A1, TBL3, PRPF38A, STK26, TMEM33, HYOU1, RNGTT, CCDC25, COPS8, DEGS1, CCT5, DDX21, USP33, PSMA4, AIMP1, MRPS7, DOLPP1, H2AC1, ELOA, EXOSC1, YIPF5, DHX35, KRT20, PSMA8, NME4, AHCTF1, HSP90AB1, TFAP2A, DCAF7, EPB41L2, TRIR, FASTKD2, SRSF11, ATP2A2, H1-10, SF3B6, ZC3HAV1, ATP1A1, RNPS1, EEF1A1, RPS27A, VANGL2, XRCC1, NUP214, GTF2A1, MAP2K7, PHB2, SENP6, NUP54, USP11, DNAJC10, PRKCD, NDUFS2, SLC25A6, UBA2, ALDH7A1, WRAP73, CTTN, LTN1, RBM25, MIS18A, RPS25, NKRF, CRNKL1, ZNF362, RAB14, TSR1, IARS1, TXN, NCOR2, TFRC, SLC6A8, FXR2, HSPA14, ALDH18A1, ZNHIT3, LYPLA2, SACM1L, PSMD8, DPYSL2, RACGAP1, PPM1G, BUB1B, BCL11A, RANBP6, GOSR1, XIAP, RRP1B, RAB2A, SRPRB, GATAD2B, USP14, POR, TUBB, ATP6V1F, TAF9B, CDK7, CMAS, ATP5F1A, PLD3, UBXN4, HELLS, SLFN11, FKBP3, COPS2, SRPRA, EXOSC3, IPO11, CHD7, TUBGCP2, SELENOH, UBXN8, ENO1, HADHB, UBR5, NSA2, SF3A3, EPS15L1, CAPZB, FTSJ3, MRPL40, HBS1L, NUP42, GTF3C4, LRRC8D, MMS19, NELFA, ALDH1A2, ZDHHC17, KDSR, USP15, CLPTM1L, TUBB6, RARS2, CORO1B, UTP15, MRPL45, ANAPC7, DKC1, CCT2, ARHGEF2, NME2, HDLBP, ERLIN2, NDUFA5, PA2G4, STAG2, YTHDC1, COMMD8, KPNA5, EEF2, RPL22, PFN2, ITGB1, NUP160, RBM10, WASHC4, AP2A1, RAP1B, POM121C, KIF22, WWOX, ACAD9, ATAD1, MRPS11, PHF6, PCF11, BOP1, KIFBP, PRMT5, SGPL1, GATAD2A, PDHX, TMEM201, AAR2, SF3B1, EXOC4, KPNA3, PTCD3, ARL2, EMG1, SUPT16H, NUP133, HLTF, RUSF1, SERBP1, CYFIP1, PTPN2, TRMT1L, TSLIG3B, SIN3A, GTF2E2, CLPX, KBTBD6, NEK7, DLST, PGRMC2, AQR, SLC4A7, RPS15, TRMT2A, NELFE, CCNK, COXFA4, SRP54, SCAF8, AKT1, SCFD1, MAP2K3, RNF2, NSUN2, UTP14A, RBM22, RPL28, SARNP, MRPL43, SF3B4, RPRD2, TBCE, CUL3, MCM3AP, TFDP1, BCORL1, FUBP1, PEF1, CPSF7, EMC7, HNRNPM, XRCC6, COPA, PLPP6, IRAK1, ATXN10, POLA2, FIP1L1, RAB13, PPWD1, EBP, SLC3A2, PGM3, WDCP, FKBP5, KLHL15, RPTOR, HSPA5, REEP2, TAMM41, NUP62, TLE3, ARF4, EHMT2, PMPCB, CNP, NCOA5, EPRS1, CKAP4, ZBTB9, NEMP1, DR1, MAD2L2, TP53, GRWD1, ATP6V1H, SLC37A4, SNRPA, MPP1, INTS11, HEATR1, PSMD6, PDLIM1, KPNA2, NDUFA12, ABHD16A, SMC2, ALDH3A2, FTO, PSMD14, IK, FAM193A, VARS1, YJU2, ARL6IP5, SEC61A1, PHGDH, ARPIN-AP3S2, NAA38, COQ8A, STUB1, ANLN, DHX8, TBP, DGCR8, NOP53, REEP4, HPRT1, APOBEC3C, AUP1, RFC4, ERCC1, CCT4, PARVA, ADSL, CDS2, MYH9, INTS14, SURF4, POLR2H, LARP7, MACROH2A2, SKIC3, ZBTB21, CNOT11, COX5B, SLC39A14, NOPCHAP1, MIEF1, QNG1, EIF3I, POGZ, ATAD3A, TSHZ3, GPATCH1, RPL27A, RANBP3, HNRNPDL, HUWE1, SMARCE1, IFIT5, JMJD1C, UBN1, TMEM11, RTN4, NUP37, PARL, FBXO7, ARL5B, PURA, MRPS5, CFL1, IBTK, YWHAG, SMARCB1, MOSPD2, TPX2, ASXL2, LRRC41, NUDCD3, UHRF1, KAT7, CSRP2, GTF2F2, RARS1, THRAP3, RAB9A, MRPL24, SLC25A1, EPPK1, XPO5, PDIA6, JPT1, RPL7A, MRPS2, EMC4, GBF1, IPO9, MRPL21, UTP4, RPL12, HDHD5, ZMYND8, ZNF644, TOR1AIP2, SLC25A11, THOC3, CERS5, LNPK, KIF4A, PHAX, SRRM2, RPS13, PNKP, FAM50A, TBK1, SAP18, FIBP, RBM39, RPS16, SEC24A, PSMD3, DYNC1H1, COPG2, HADHA, TCOF1, DHX30, NPM1, MCM3, KDM1A, PRRC2C, FARSB, GEMIN4, CSNK2A2, SCAMP3, ATM, FAU, RPL3, RNF20, LMNB1, DVL3, TSNAX, SELENOI, SFXN4, DHPS, RAB21, RRS1, DACH1, ATXN2, LRRC59, CDK2, RHOA, NCAPD3, RNMT, MRTFB, CDIPT, CERS2, PIP4K2C, IKBIP, STIM2, SPEN, WBP11, YWHAE, PDCD5, NOP56, PRKDC, RECQL, SND1, PRRC2B, UGDH, RANGAP1, KIF5B, HNRNPK, TBC1D15, COPS5, KBTBD7, PRPSAP2, CSTF2, SNRPE, SREK1, ATP5PO, POTEH, PTBP3, SPTLC1, TUBB3, MBOAT7, LARP1, RPP30, AGPAT2, EWSR1, KIF23, WDR82, TRIM24, UQCRC2, DPY19L1, PCCA, SAFB2, PIGK, NXT1, LPCAT3, GNAI1, TMEM38B, PFDN2, CSTB, E2F6, PAK4, SAFB, ECH1, ABCC1, PWP2, DHFR, ANKRD11, PARP16, STMN1, C1QBP, DVL2, TXNL1, ASNS, TASOR, CHD4, ARF1, PDS5A, CKB, DDX50, HM13, ERCC4, NME1-NME2, HDGFL2, TIAL1, PUF60, CAMLG, RPRD1B, SAR1A, GALK1, EEF1D, CAPN1, CSNK1E, MNAT1, UQCRFS1, PRPF8, NUP85, CDKN2A, SBNO1, LTAP1, COX4I1, HSD17B4, MRPL38, TRMT112, RPL35A, MLLT6, MRPS10, RAE1, SUGP1, UTP20, NDUFS8, MON2, NAA10, H4C11, SLU7, WDR77, ARID3A, RPS27L, SF3B5, TIMM44, FUS, SNAP47, POLR3C, PRDX3, RB1, EIF5B, NDUFV2, ACSL3, RPL6, TAF7, SRSF4, SMAD3, DDX46, FDFT1, PSMD2, NUDT5, ZNF746, PYGL, FAR1, ABCF3, POLA1, RPL38, CHAMP1, NT5DC2, VWA8, LRRC57, TAF6L, ZHX3, PPP4R3A, RUVBL2, SUN1, CNOT8, KARS1, RAD50, ICMT, DDX52, HNRNPC, PLS3, KRT18, HCFC1, TM7SF2, PDCD6, MORF4L1, RPL26, GLMN, MCU, NUP58, NUP35, PDXDC1, TOP2A, PPIL2, GAPDH, MRPL2, NIFK, SRSF10, MRPL3, MMGT1, EMC10, ABCD3, PDIA3, GOSR2, RAB2B, LCLAT1, NUP153, MICOS13, NVL, SPDL1, GID8, VRK2, PML, SLC1A3, SUPT7L, RPS3, HDAC1, KDM3B, UBB, PC, BTAF1, OAT, ELAC2, CEP170, KRI1, EMD, RAB3GAP2, PFKP, SRSF3, GTF2I, NACC1, SSB, YWHAB, SLC25A5, AHNAK, SUPT5H, APEX1, HSPB1, SPNS1, DHX57, ANP32B, SFXN1, MSH5, THOC6, NAA15, INTS2, NR2F2, NELFB, MFN1, DDX49, ARL1, PRDX1, USP7, MBOAT2, MRPL9, AIFM1, HNRNPA2B1, CDC73, GTF3C1, CSTPP1, BEND3, PRORP, STAT1
